Paper: PMC4972368
Source: Rummagene, which extracts columns of genes from supplementary tables. Genes are given as human symbols even where the study used another organism, and not in the table's order.

Column: pone.0160520.s016.xls-Supplementary_Table_1-Supplementary_Table_1_ALS1_Variants; pone.0160520.s016.xls-Supplementary_Table_2-Supplementary_Table_2_ALS2_Variants; pone.0160520.s016.xls-Supplementary_Table_3-Supplementary_Table_3_ALS3_Variants; pone.0160520.s016.xls-Supplementary_Table_4-Supplementary_Table_4_ALS4_Variants; pone.0160520.s016.xls-Supplementary_Table_5-Supplementary_Table_5_ALS9_Variants; and 8 more
Caption: each sample’s variants located within the boundaries of the 21 genes in Fig 1 (S1–**S7**)  GATK analysis of tissue sample ALS14.(XLS)  Click here for additional data file
Genes (21): ALS2 ANG ATXN2 C9orf72 CHMP2B DCTN1 FIG4 FUS HNRNPA1 HNRNPA2B1 NEFH OPTN PFN1 SETX SOD1 SPG11 SQSTM1 TARDBP UBQLN2 VAPB VCP

Column: pone.0160520.s021.xlsx-Supplementary_Table_12-Supplementary_Table_12_Black_Module_Genes_and_their_properties
Caption: Interestingly, IPA revealed the 495 genes comprising the module (**S12 Table**)  "Black module" genes and their properties as determined by WGCNA.(XLSX)  Click here for additional data file
Genes (473): A2M ABCA1 ABCC10 ABCG1 ABHD15 ABHD2 ABI1 ABI3 ACAD10 ACP5 ADA2 ADAM28 ADNP2 ADORA3 AGPAT2 AIF1 AKR1B1 ALDH16A1 ALKBH7 AMDHD2 AMIGO2 AMPD2 ANGEL1 ANKDD1A ANKRD13D ANKRD35 ANKRD9 AOAH AP1B1 AP1S2 APBB1IP APEX1 APOBEC3C APOC1 APOC2 APOE ARAP1 ARHGAP24 ARHGAP25 ARHGAP26 ARHGAP27 ARHGAP30 ARHGAP45 ARRB2 ASAH1 ASPSCR1 ATF6B ATP6AP1 ATP6V0C ATP6V1F AXL B3GALT4 BAG6 BCAP31 BCAS4 BIRC7 BLM BLVRB BMF BMP2K BRMS1 BSCL2 BTK C16orf86 C19orf38 C3 C3AR1 C6orf62 C8orf58 CAB39 CACUL1 CADM3 CAMTA1 CAPG CARD9 CCDC9B CCHCR1 CCR10 CCRL2 CD33 CD37 CD4 CD48 CD53 CD74 CD84 CD86 CDKN2D CEBPA CFL1 CHIT1 CHST11 CIAO2A CIITA CISD3 CKLF CLEC7A CLP1 CNPY3 COL8A2 COMTD1 CORO1A CORO1B COTL1 CPM CPVL CREBL2 CSF1R CSF3R CTSD CTSS CUL7 CXCL16 CXCR4 CYBA CYFIP1 CYGB CYP27A1 CYRIA D2HGDH DAGLB DCAF15 DERA DHRS1 DHRS4 DHX58 DMTN DMXL2 DNAJC4 DNASE1L1 DNASE2 DOCK4 DOCK8 DOK1 DOK3 DOP1B DPP7 DRAM2 EBI3 EEF2 EEFSEC EEIG2 EIF3F ESYT1 EXOC8 FAM13A FAM149A FAM53B FAM78A FAR2 FBP1 FBXL15 FBXO30 FCGR2B FCGRT FGD2 FGD3 FMNL3 FNIP2 FRAT2 FRMD4A FTL FUCA1 GAA GALNT15 GCC1 GHDC GIMAP2 GLB1 GMFG GMIP GNAI2 GNB4 GNPDA1 GPD2 GPNMB GPR34 GPR65 GPRIN3 GPSM3 GPX1 GRK2 GRK6 GRN GSDME GSTT1 GTF3C2 GTPBP3 GUSB GYPC H4C8 HAVCR2 HCK HDHD3 HEXA HEXD HLA-A HLA-DMA HLA-DMB HLA-DOA HLA-DPA1 HLA-DPB1 HLA-DQB1 HLA-DRA HLA-DRB1 HLA-DRB5 HOXC8 HPS1 HPSE HSBP1L1 IKZF1 IL13RA1 IL16 IL17RA IL18 INHBB INPP5D IRAG2 IRF5 IRF8 ITGA3 ITGAM ITGAX ITGB2 JPH2 KCNE3 KCNH2 KCNJ5 KCTD13 KGD4 KIF16B KIF21B KLHDC8B L3HYPDH LAMTOR2 LASP1 LAT2 LGALS9 LGMN LIG1 LILRA2 LILRB4 LIMD2 LINGO3 LMF2 LPAR5 LPCAT2 LPXN LRRK1 LSP1 LST1 LTA4H LTC4S LY86 LYL1 LYPLA2 LYSET LYZ MACROD1 MACROH2A1 MAFB MAN2B1 MAN2B2 MAP4K2 MAPKAPK3 MAT2B MCM5 ME3 MEF2C MGAT4A MICAL1 MILR1 MPG MPP1 MRM3 MRPL34 MTHFD1 MTMR3 MX1 NAGA NAGK NAGLU NEU3 NFKBIE NINJ1 NLRP3 NMRK1 NNT NOP53 NPC2 NPL NPR2 NUDT1 NUPR1 OLR1 ORAI3 OSBPL3 OSCAR OSER1 OTUD1 OTUD5 OXA1L PAG1 PALD1 PCDH15 PDCD4 PDGFB PDGFC PHF19 PI4KB PIK3CD PIK3CG PIK3IP1 PILRA PISD PLA2G15 PLA2G7 PLAU PLBD2 PLD3 PLEKHA2 PLIN4 POLRMT PPM1M PPP1R7 PRAM1 PRKCE PSAP PSD4 PSMG2 PSMG3 PTAFR PTGS1 PTPN6 PTPRJ PTTG1IP PYCARD RAB5C RALY RANGRF RCCD1 RCSD1 REEP4 RENBP REX1BD RGS1 RGS10 RGS12 RGS19 RHOF RIN2 RIPK2 RNASE6 RNASET2 RNF121 RNF135 RNF166 RNF175 RNF19B RNF31 RPP21 RPS6KA1 RTL10 RTL8A SAMHD1 SASH3 SAT2 SCIMP SCIN SCN1B SELENOH SELPLG SGPP1 SH2D3C SH3BGRL SHMT1 SIGIRR SIGLEC8 SIPA1 SLC15A3 SLC26A11 SLC27A3 SLC2A9 SLC33A2 SLC37A2 SLC46A3 SLC7A7 SLCO2B1 SMAP2 SMCR8 SMPD2 SMPDL3A SNTG1 SOD3 SORL1 SOX18 SPATC1L SPNS1 SQSTM1 SREBF1 ST6GAL1 STAMBPL1 STAT5A SUSD2 SYK TAL1 TASL TBC1D22A TBC1D22B TBC1D9 TBXAS1 TFEC TGFBR1 THNSL2 TIPE2 TLR1 TLR5 TLR7 TLR8 TM6SF1 TM9SF4 TMC8 TMCO4 TMED8 TMEM156 TMEM161A TMEM176B TMEM187 TMEM220 TMEM86A TMUB2 TNFAIP2 TNFRSF14 TNFSF12 TNFSF13 TOM1 TPP1 TRAF3IP3 TREM2 TRIM26 TRIM34 TRPM2 TRPV2 TSPO TUBGCP2 TWF2 TYROBP TYSND1 UBA7 UBXN1 UCP2 UNC119 UNC93B1 USF1 USP35 VAMP8 VAT1 VAV1 VCPIP1 VGF VHL VPS51 WDFY4 WDR13 WDR24 WDR91 WNT5A ZBTB17 ZDHHC12 ZKSCAN3 ZNF211 ZNF345 ZNF585A

Column: pone.0160520.s019.xls-Sheet1-Supplementary_Table_10_DESeq2_DEGs
Caption: DEG's determined by DESeq2 algorithm.(XLS)  Click here for additional data file
Genes (161): ABCA8 ABCG1 ABHD15 ACAT2 ADA2 ADAMTS14 ADGRL2 AGTR1 ANGEL1 ANOS1 AP1S2 APOC1 APOE AQP1 ASAH1 BACE2 BMF CAPG CAVIN3 CCDC28A CCDC9B CCL26 CCR7 CD226 CD300LF CD36 CD37 CD81 CD84 CD86 CDH26 CEBPA CFH CHAC1 CHRNA1 COG3 COL12A1 CPM CPVL CTLA4 CTSD CTSS CXCL16 CXCL8 CYP26B1 CYP27A1 CYP51A1 CYSLTR1 DCN DDX10 DIXDC1 DNASE2 DOCK4 DOK1 DPEP2 EI24 EPHA3 EPOP FCGR2B FDPS FGF10 FHL2 FPR3 FYN GADL1 GIMAP6 GK GNB4 GNE GPC3 GPNMB GPRIN3 GTF2H1 HAVCR2 HLA-DMB HLA-DOA HLA-DRB1 HMGCS1 HOXA10 HPS3 HPSE HSD17B14 HSPB6 HTRA4 IGFN1 IL18 IL2RA ITGA8 ITGAX KCNA5 KCNJ5 KDR KIF16B KLHL6 KRT16 LANCL3 LILRA2 LILRA4 LILRB4 LIPG LTA4H MIX23 MSMO1 MYO18A MYO1B NALF2 NOX4 NRP1 NSDHL NUCB2 NUP35 OSBPL11 OSCAR OTOA OTUD1 PAG1 PCDH12 PCK1 PIK3IP1 PKD2L1 PLA2G7 POU2AF3 PPDPFL PPP1R3C PRKCE PSAP PTGS2 PYCR3 RAB6C RARB RASL11A RGS12 S100P SAMD5 SCIMP SELPLG SHMT1 SIGLEC8 SLC15A3 SLC37A2 SLC38A5 SLC7A7 SORCS3 SPN SQLE SRGAP1 ST7L ST8SIA1 TAF2 TBCE TBXAS1 THEMIS2 TM6SF1 TMEM97 TNFAIP2 TRIM65 UBE2J1 VGF WDR91 WNT16 ZMYND15

Column: pone.0160520.s020.xls-Sheet1-Supplementary_Table_11_EdgeR_DEGs
Caption: .10, Cuffdiff2 identified 425 DEG’s, DESeq2 identified 175 DEG’s, and EdgeR identified 103 DEG’s (S9–**S11**)  DEG's determined by EdgeR algorithm.(XLS)  Click here for additional data file
Genes (100): ABCA8 ABCG1 ADA2 ADAMTS14 APOC1 APOE AQP1 ASAH1 BACE2 BMF CAPG CD226 CD300LF CD37 CD84 CD86 CDH26 CEBPA CFH CHAC1 CHIT1 COL12A1 COL3A1 CPM CPVL CTSD CTSS CXCL16 CXCL8 DCN DNASE2 DNASE2B DPEP2 ENPP1 EPHA3 FCGR2B FDPS FGF10 FGFBP2 FHL2 FPR3 GK GNB4 GPNMB GPRIN3 HAVCR2 HLA-DMB HLA-DOA HLA-DRB1 HLA-DRB5 HMGCS1 HPSE HTRA4 IL10RA IL18 IQGAP2 ITGA8 ITGAX KCNA5 KCNJ5 KDR KLHL6 LILRA2 LILRA4 LILRB4 LIPG LTA4H MSMO1 MYO1A NRP1 OLR1 OSBPL11 OTOA OTUD1 PCDH12 PIK3IP1 PLA2G7 PPDPFL PPP1R3C PTGIS PTGS2 RARB RARRES1 RASL11A RGS1 SELPLG SIGLEC8 SLC12A1 SLC26A2 SLC37A2 SLC7A7 SQLE TBXAS1 TFEC THEMIS2 TM6SF1 TNFAIP2 WDR91 WNT16 ZMYND15
